Source: Rummagene, which extracts columns of genes from supplementary tables. Genes are given as human symbols even where the study used another organism, and not in the table's order.

Genes (6): MTHFR SERPINE1 SLC2A1 ACE APOE PPARG
Column: v1.xml-Table_3-Gene

Paper: PMC2746819
